Source: Rummagene, which extracts columns of genes from supplementary tables. Genes are given as human symbols even where the study used another organism, and not in the table's order.

Genes (8): CCL18, CCL23, CCL26, CXCL13, IL10, IL4, IL6, TLR8
Column: main.nxml--Modulator_Inducer

Genes (10): CCL17, CD163, CD86, CXCL1, CXCL10, CXCL2, CXCL3, IL10, IL1B, NR3C2
Column: main.nxml--Surface_markers

Genes (5): CCL15, CXCL9, IL4, SLAMF1, SPHK1
Column: main.nxml--Intracellular_markers

Genes (6): CCL14, CCL20, IL10, IL1B, IL6, PTX3
Column: main.nxml--Cytokines

Paper: PMC10248805
